Paper: PMC12882316
Gene lists read by software from the paper's tables and supplementary files (Rummagene). Names were converted to human gene symbols, whatever the organism studied; row order is not kept.

Column: 13046_2025_3631_MOESM1_ESM.docx-2-Unnamed_0
Genes (12): VIM SPRR3 S100A8 SPRR2E TGM1 RPLP0 SNAI2 SPRR2A S100A9 NSD2 IVL FLG
